Paper: PMC3498585
Source: Rummagene, which extracts columns of genes from supplementary tables. Genes are given as human symbols even where the study used another organism, and not in the table's order.

Column: v1.xml-Table_1-Gene
Genes (7): BDNF, CHRM2, COMT, CTSD, DISC1, DTNBP1, SNAP25

Column: v1.xml-Table_2-Gene; v1.xml-Table_3-Gene
Genes (6): BDNF, CHRM2, COMT, CTSD, DISC1, DTNBP1
